Source: Rummagene, which extracts columns of genes from supplementary tables. Genes are given as human symbols even where the study used another organism, and not in the table's order.

Genes (8): CYP1A2, CYP2C19, CYP2D6, CYP2E1, CYP3A4, UGT1A1, UGT1A6, UGT1A9
Column: 13659_2024_Article_455.nxml-Table_3-DMEs

Paper: PMC11109052
